Paper: PMC4345713
Source: Rummagene, which extracts columns of genes from supplementary tables. Genes are given as human symbols even where the study used another organism, and not in the table's order.

Column: 2186-3326-75-0101.nxml--Specificity
Caption: All monoclonal antibodies (mAbs) used in this study (**Table 2**)  Antibodys used in the present studyCD14CD26CD44CD49aCD49cCD54CD151
Genes (6): CD14 CD151 CD44 DPP4 ICAM1 ITGA1
